Paper: PMC12766547
Gene lists read by software from the paper's tables and supplementary files (Rummagene). Names were converted to human gene symbols, whatever the organism studied; row order is not kept.

Column: DMCN-68-276.nxml-TABLE_2-Unnamed_1
Genes (5): CLN3, CLN6, MFSD8, PPT1, TPP1

Column: DMCN-68-276-s004.xlsx-Foglio1-Supporting_Table_S1_-_Demographic_Data_of_the_CLNet_Cohort; DMCN-68-276-s006.xlsx-Foglio1-Supporting_Table_S2_Clinical_Data_of_the_CLNet_Cohort
Genes (9): CLN3, CLN5, CLN6, CLN8, CTSD, KCTD7, MFSD8, PPT1, TPP1
